Paper: PMC13438939
Source: Rummagene, which extracts columns of genes from supplementary tables. Genes are given as human symbols even where the study used another organism, and not in the table's order.

Column: sj-docx-1-jnd-10.1177_22143602251400143.docx-0-GENE_SYMBOL
Genes (42): ANO5, CAPN3, CAV3, COL6A1, COL6A2, COL6A3, DAG1, DES, DMD, DNAJB6, DPM3, DYSF, FHL1, FKRP, FKTN, GAA, GMPPB, GNE, HMGCR, HNRNPDL, JAG2, LAMA2, LMNA, MB, MYOT, PLEC, POGLUT1, POMGNT1, POMT1, POMT2, POPDC3, SGCA, SGCB, SGCD, SGCG, SNUPN, TCAP, TNPO3, TRAPPC11, TRIM32, TTN, VCP

Column: sj-docx-1-jnd-10.1177_22143602251400143.docx-1-GENE_SYMBOL
Genes (80): ACTA1, ACTN2, ASCC1, B3GALNT2, BIN1, CASQ1, CCDC78, CFL2, CHKB, CNTN1, COL12A1, COL6A1, COL6A2, COL6A3, CRPPA, DAG1, DNAJB4, DNM2, DOLK, DPM1, DPM2, DPM3, FHL1, FILIP1, FKRP, FKTN, FXR1, GGPS1, GMPPB, GOLGA2, INPP5K, ITGA7, JAG2, KBTBD13, KLHL40, KLHL41, KY, LAMA2, LMNA, LMOD3, MEGF10, MICU1, MLIP, MPDU1, MSTO1, MTM1, MYH2, MYH7, MYL2, MYMK, MYO18B, MYPN, NEB, ORAI1, PAX7, POMGNT1, POMGNT2, POMK, POMT1, POMT2, PYROXD1, RXYLT1, RYR1, SCN4A, SLC18A3, SPEG, SPTBN4, STAC3, STIM1, TCAP, TNNT1, TPM2, TPM3, TRAPPC2L, TRIM32, TRIP4, TTN, UNC45B, VAMP1, VMA21

Column: sj-docx-1-jnd-10.1177_22143602251400143.docx-2-GENE_SYMBOL
Genes (40): ADCY6, ADGRG6, BICD2, CHAT, CHRNA1, CHRNB1, CHRND, CHRNG, CNTNAP1, DNM2, DOK7, DYNC1H1, ECEL1, ERBB3, FBN2, GLDN, GLE1, MAGEL2, MUSK, MYBPC1, MYH2, MYH3, MYH8, MYL11, MYOD1, NALCN, NEB, NEK9, NUP88, PIEZO2, PIP5K1C, RAPSN, RYR1, SCN4A, TNNI2, TNNT3, TPM2, TRPV4, TTN, ZC4H2

Column: sj-docx-1-jnd-10.1177_22143602251400143.docx-3-GENE_SYMBOL
Genes (26): ACTN2, ADSS1, ANO5, CAV3, CRYAB, DES, DNAJB6, DNM2, DYSF, FHL1, FLNC, GNE, HNRNPA2B1, LDB3, LMNA, MATR3, MYH7, MYOT, NEB, PNPLA2, SMPX, SQSTM1, TCAP, TIA1, TTN, VCP

Column: sj-docx-1-jnd-10.1177_22143602251400143.docx-4-GENE_SYMBOL
Genes (28): ADAMTS2, BAG3, COL12A1, COL1A1, COL1A2, COL25A1, COL3A1, COL5A1, COL5A2, COL6A1, COL6A2, COL6A3, EMD, FBLN5, FHL1, FKBP14, GAA, HSPG2, ITGA7, LAMA2, LMNA, PLOD1, RYR1, STIM1, SVIL, TNXB, TRIM32, TTN

Column: sj-docx-1-jnd-10.1177_22143602251400143.docx-5-GENE_SYMBOL
Genes (24): ACTA1, ACTN2, BAG3, CRYAB, DES, DNAJB4, DNAJB6, FHL1, FLNC, GNE, HNRNPA1, HNRNPA2B1, LDB3, MB, MYH2, MYL2, MYOT, SMPX, SQSTM1, SVIL, TIA1, TTN, UNC45B, VCP

Column: sj-docx-1-jnd-10.1177_22143602251400143.docx-6-GENE_SYMBOL
Genes (33): AGRN, ALG14, ALG2, BIN1, CHAT, CHRNA1, CHRNB1, CHRND, CHRNE, CHRNG, COL13A1, COLQ, DNM2, DOK7, DPAGT1, GFPT1, GMPPB, LAMB2, LRP4, MTM1, MUSK, MYO9A, PLEC, PREPL, RAPSN, RYR1, SCN4A, SLC18A3, SLC25A1, SLC5A7, SYT2, TPM3, VAMP1

Column: sj-docx-1-jnd-10.1177_22143602251400143.docx-7-GENE_SYMBOL
Genes (8): ATP2A1, CAV3, CLCN1, HSPG2, KCNA1, KCNJ2, KCNQ2, SCN4A

Column: sj-docx-1-jnd-10.1177_22143602251400143.docx-8-GENE_SYMBOL
Genes (55): ABHD5, ACAD9, ACADVL, AGL, AMPD1, ANO5, ATP2A1, CASQ1, CAV3, CHKB, CPT2, DAG1, DMD, DYSF, ENO3, ETFA, ETFB, ETFDH, FKRP, FLAD1, GAA, GBE1, GMPPB, GYG1, GYS1, ISCU, LAMP2, LDHA, LPIN1, MCOLN1, MLIP, OBSCN, PACSIN3, PFKM, PGAM2, PGK1, PGM1, PHKA1, PHKB, PNPLA2, PNPLA8, PRKAG2, PYGM, RBCK1, RYR1, SCN4A, SGCA, SLC22A5, SLC25A20, SLC25A32, STAC3, TANGO2, TK2, TRAPPC2L, YARS2

Column: sj-docx-1-jnd-10.1177_22143602251400143.docx-9-GENE_SYMBOL
Genes (31): ACTA1, ANO5, CAPN3, CAV3, CHRNE, COL6A1, COL6A2, COL6A3, DES, DMD, DNAJB6, DNM2, DOK7, DYSF, FHL1, FKRP, FLNC, GMPPB, GNE, LAMA2, LMNA, MTM1, MYH7, MYOT, NEB, RAPSN, RYR1, SGCA, SGCG, TTN, VCP

Column: sj-docx-1-jnd-10.1177_22143602251400143.docx-10-GENE_SYMBOL
Genes (39): ACADVL, AGRN, BAG3, CHAT, CHRNA1, CHRNB1, CHRND, CHRNE, CLCN1, COL13A1, COL3A1, COLQ, CPT2, DES, DOK7, DPAGT1, ETFA, ETFB, ETFDH, FLAD1, FLNC, GAA, GFPT1, GMPPB, HSPG2, KCNJ2, KCNQ2, LAMB2, LMNA, MUSK, PLEC, PREPL, RAPSN, RYR1, SCN4A, SLC25A1, SLC5A7, SYT2, TK2

Column: sj-xlsx-2-jnd-10.1177_22143602251400143.xlsx-Gene_Panel_Summary-Unnamed_0; sj-xlsx-2-jnd-10.1177_22143602251400143.xlsx-FILNEMUS_V2_gene_panels-Gene_Name; sj-xlsx-2-jnd-10.1177_22143602251400143.xlsx-genomic_positions_transcripts-gene_symbol
Genes (257): ABHD5, ACAD9, ACADVL, ACTA1, ACTC1, ACTN2, ADAMTS2, ADCY6, ADGRG6, ADSS1, AGL, AGRN, ALG14, ALG2, AMPD1, ANO5, ASCC1, ATP2A1, B3GALNT2, B4GAT1, BAG3, BET1, BICD2, BIN1, CACNA1S, CAPN3, CASQ1, CAV3, CCDC78, CFL2, CHAT, CHKB, CHRNA1, CHRNB1, CHRND, CHRNE, CHRNG, CIAO1, CLCN1, CNTN1, CNTNAP1, COL12A1, COL13A1, COL1A1, COL1A2, COL25A1, COL3A1, COL5A1, COL5A2, COL5A3, COL6A1, COL6A2, COL6A3, COL6A6, COLQ, CPT2, CRPPA, CRYAB, DAG1, DES, DMD, DNAJB4, DNAJB6, DNM2, DOK7, DOLK, DPAGT1, DPM1, DPM2, DPM3, DTNA, DYNC1H1, DYSF, ECEL1, EMD, ENO3, ERBB3, ETFA, ETFB, ETFDH, FBLN5, FBN2, FHL1, FILIP1, FKBP14, FKRP, FKTN, FLAD1, FLNC, FOXK2, FXR1, GAA, GBE1, GFPT1, GGPS1, GLDN, GLE1, GMPPB, GNE, GOLGA2, GOSR2, GYG1, GYS1, HACD1, HMGCR, HMGCS1, HNRNPA1, HNRNPA2B1, HNRNPDL, HRAS, HSPB8, HSPG2, INPP5K, ISCU, ITGA7, JAG2, JPH1, KBTBD13, KCNA1, KCNJ2, KCNQ2, KLHL40, KLHL41, KLHL9, KY, LAMA2, LAMB2, LAMP2, LARGE1, LDB3, LDHA, LIMS2, LMNA, LMOD3, LPIN1, LRIF1, LRP4, MAGEL2, MAMDC2, MAP3K20, MATR3, MB, MCOLN1, MEGF10, MICU1, MLIP, MPDU1, MSTO1, MTM1, MUSK, MYBPC1, MYBPC3, MYH2, MYH3, MYH7, MYH8, MYL1, MYL11, MYL2, MYMK, MYMX, MYO18B, MYO9A, MYOD1, MYOT, MYPN, NALCN, NEB, NEK9, NUP88, OBSCN, ORAI1, PACSIN3, PAX7, PFKM, PGAM2, PGK1, PGM1, PHKA1, PHKB, PIEZO2, PIP5K1C, PLEC, PLOD1, PNPLA2, PNPLA8, POGLUT1, POMGNT1, POMGNT2, POMK, POMT1, POMT2, POPDC1, POPDC3, PREPL, PRKAG2, PYGM, PYROXD1, RAPSN, RBCK1, RPH3A, RXYLT1, RYR1, SCN4A, SELENON, SGCA, SGCB, SGCD, SGCG, SLC16A1, SLC18A3, SLC22A5, SLC25A1, SLC25A20, SLC25A32, SLC5A7, SMCHD1, SMPX, SNAP25, SNUPN, SOX8, SPEG, SPTBN4, SQSTM1, SRPK3, STAC3, STIM1, SVIL, SYT2, TANGO2, TCAP, TIA1, TK2, TNNC2, TNNI1, TNNI2, TNNT1, TNNT3, TNPO3, TNXB, TOR1AIP1, TPM2, TPM3, TRAPPC11, TRAPPC2L, TRIM32, TRIP4, TRPV4, TTN, UNC13A, UNC45B, VAMP1, VCP, VMA21, YARS2, ZBTB42, ZC4H2
